Paper: PMC12317016 (part 2 of 2)
Gene lists read by software from the paper's tables and supplementary files (Rummagene). Names were converted to human gene symbols, whatever the organism studied; row order is not kept.

Column: 41392_2025_2321_MOESM6_ESM.xlsx-string_interactions_short_ALL_--Unnamed_1
Genes (98): CLU, CD40LG, DDIT3, GSTP1, CDKN1B, IL1A, APOC3, CXCL8, NFKB1, MELTF, CCK, OXTR, HBB, ODC1, CYP7A1, PDHA1, GLI2, CRP, SMAD7, SMAD4, IL6, MMP2, BIRC5, CYP1A1, SOX7, FOS, SOD1, BGLAP, FAS, IL1B, CCND1, PGR, CYP1A2, KRT19, PCK2, CREM, FST, CDKN1C, POR, CDH1, FOXA1, SLC10A2, BATF3, EPO, NEFL, MMP7, PLAU, CDKN1A, NPPA, LAMA1, FSTL3, HSPH1, TP53, JUN, HSPA8, THBD, IVL, STAR, CCNB1, TERT, EZR, SFTPD, NQO1, PTHLH, SERPINE1, LAMA3, NOS2, MMP9, TAGLN, NPY, COL18A1, CCND2, NANOG, PTGS2, HBA2, RARA, TGFB1, CDX2, PFKP, FOXP3, PLAUR, NTS, MMP1, GDF15, SPRR3, TNC, SPI1, NTF3, FOXA2, MYC, CDH5, COL7A1, MMP3, CASP9, CYP27B1, ZFP36, NGF, VEGFD

Column: 41392_2025_2321_MOESM7_ESM.xlsx-string_interactions_short-Unnamed_1
Genes (29): UGT2B4, NR1I2, PRL, FABP6, PTGS2, CYP7A1, STK11, PDGFRA, TNFAIP6, PLTP, TNF, DCN, IL23A, SLCO1B3, GAPDH, RELA, EDN1, GADD45G, HSD3B2, NFKB1, KLF11, SCARB1, DDIT3, INS, SOD1, ABCC4, CXCL1, POU5F1, PPARG

Column: 41392_2025_2321_MOESM14_ESM.xlsx-Sheet1-Supplementary_Data_13_Metabolic_pathways_associated_with_genes_that_are_overexpressed_in_the_Huh-7_LR_compared_to_the_parental_cells
Genes (24): KHK, PDE7B, ALDH4A1, AKR1B10, ADH1C, ADH6, ASPA, GSTM4, GPX8, ENTPD8, ENTPD2, GSTM1, ADA, TM4SF4, ALDH3B1, HKDC1, LMCD1, PAPSS2, PKLR, ASS1, GSTM2, AGPAT4, AKR1B1, ACSS1
